Source: Rummagene, which extracts columns of genes from supplementary tables. Genes are given as human symbols even where the study used another organism, and not in the table's order.

Genes (16): VEGFA, CCL5, IL13, IL5, IL4, CXCL10, CXCL8, IL9, IL6, IL2, CCL3, IL15, CCL2, IL7, IL10, CCL4
Column: fmicb-08-02557.nxml--Unnamed_0
Caption: might contribute to the inflammatory response observed during the disease (da Conceição et al., 20**1**)  Comparison of Inflammatory cytokines, chemokines, and growth factors levels in supernatant from human brain microvascular endothelial cell line (HBMEC) after infection with Brazilian and African ZIKV strains (ZIKVPE243 and ZIKVMR766)IMFLAMMATORY CYTOKINESIL1βIL1raIL2IL4IL5IL6IL9IL10IL12IL13IL15IL17aIFNγTNFαCHEMOKINESEotaxinIL8CXCL10CCL2CCL3CCL4CCL5GROWTH FACTORSBasic FGFG-CSFGM-CSFIL7PDGF-BBVEGF

Paper: PMC5743735
